Paper: PMC3352961
Gene lists read by software from the paper's tables and supplementary files (Rummagene). Names were converted to human gene symbols, whatever the organism studied; row order is not kept.

Column: v1.xml-Table_1-Disease
Genes (6): XK, CP, JPH3, FTL, FA2H, C19orf12
